Source: Rummagene, which extracts columns of genes from supplementary tables. Genes are given as human symbols even where the study used another organism, and not in the table's order.

Genes (11): RAC1, KRAS, HRAS, EIF4E, RHEB, RRAGC, FKBP1A, NDRG1, NRAS, PPARG, RALA
Column: v1.xml-Table_6-Gene

Genes (7): NRAS, FKBP1A, EIF4E, RHEB, KRAS, RALA, RRAGC
Column: v1.xml-Table_7-Unnamed_0

Genes (10): TLR10, TLR3, TLR5, TLR2, TLR6, TLR4, TLR9, TLR1, TLR7, TLR8
Column: v1.xml-Table_9-TLR; v1.xml-Table_10-TLR-High_Stratum

Paper: PMC13800215
